Paper: PMC4713195
Source: Rummagene, which extracts columns of genes from supplementary tables. Genes are given as human symbols even where the study used another organism, and not in the table's order.

Column: v1.xml-Table_1-Symbol
Genes (5): GCLC GCLM GSR HMOX1 NQO1
